Gene lists read by software from the paper's tables and supplementary files (Rummagene). Names were converted to human gene symbols, whatever the organism studied; row order is not kept.

Genes (9): SRSF9 HNRNPA1 TSC2 HNRNPA2B1 HNRNPL SRSF7 SRSF2 SRSF1 TSC1
Column: 1497712.f1.docx-2-Splicing_Factor

Paper: PMC11978479
